Paper: PMC11847947
Gene lists read by software from the paper's tables and supplementary files (Rummagene). Names were converted to human gene symbols, whatever the organism studied; row order is not kept.

Column: 41467_2025_57165_MOESM4_ESM.xlsx-Supplementary_Data_17-Supplementary_Data_17_Curated_genes_related_to_pluripotency_PGC_mesoderm_endoderm_ectoderm_and_positive_regulation_of_Wnt_signaling
Genes (26): ALDH16A1, ARHGEF7, ATP2B1, CAMK2B, CBFA2T2, CSK, DDX31, IL18BP, ITGB3, JAK1, MAPK9, NKRF, NR5A2, PARP1, PDS5B, PFDN1, PGC, PIGH, PPP1R2, PRDM1, PRDM14, TEAD2, TFAP2C, TXNDC17, VMP1, ZNF296

Column: 41467_2025_57165_MOESM4_ESM.xlsx-Supplementary_Data_17-Unnamed_1
Genes (36): ACE, ALCAM, ANPEP, BMPR1A, BMPR2, CD34, CD44, CDH1, CDH2, ENG, EPHB4, FN1, GATA1, ICAM1, ITGA1, ITGA5, ITGAV, ITGB1, KDR, KIT, LMO4, LY6S, NCAM1, NGFR, NT5E, PDGFRA, PECAM1, PODXL, PROM1, RUNX1, SUSD2, TAL1, TEK, TFRC, THY1, VIM

Column: 41467_2025_57165_MOESM4_ESM.xlsx-Supplementary_Data_17-Unnamed_2
Genes (14): BMP4, CHRD, FGF8, FOXJ3, GBX2, IRF6, MSX1, MSX2, NES, OTX2, PAX2, PAX6, SOX1, TUBB3

Column: 41467_2025_57165_MOESM4_ESM.xlsx-Supplementary_Data_17-Unnamed_3
Genes (22): CLDN6, CTNNB1, CXCR4, EOMES, FOXA1, GATA4, GATA6, GDF3, GFER, GSC, HNF4A, ISL1, MET, MIXL1, NEUROD1, PDZD2, PROX1, PTP4A2, SALL4, SLC2A1, SOX17, SOX7

Column: 41467_2025_57165_MOESM4_ESM.xlsx-Supplementary_Data_17-Unnamed_4
Genes (30): CRIPTO, DNMT3L, ESRRB, JARID2, KDM4C, KLF2, KLF4, LIN28A, LIN28B, MAX, MBD3, MYCN, NANOG, NR0B1, POU5F1, PRMT6, REST, SETDB1, SMAD1, SMARCC1, SOX2, STAT3, TBX3, TCF3, TCL1A, TFCP2L1, WDR5, ZFP42, ZFP57, ZFX

Column: 41467_2025_57165_MOESM4_ESM.xlsx-Supplementary_Data_17-Unnamed_5
Genes (132): ABL1, ABL2, ADGRA2, ASPM, ATP6AP2, ATP6V0C, ATP6V1C2, BAMBI, BMAL1, CAPRIN2, CCAR2, CCN4, CDC73, CDH3, COL1A1, CSNK1D, CSNK1G1, CSNK1G2, CSNK1G3, CSNK2A1, CTDNEP1, DAAM2, DAPK3, DDX3X, DEPDC1B, DISC1, DIXDC1, DLX5, EDA, EGF, EGFR, FAM53B, FGF10, FGF2, FGFR2, FGFR3, FRAT1, FZD9, GID8, GPC5, GPRC5B, GSKIP, HHEX, ILK, JRK, KANK1, LGR4, LGR5, LGR6, LMX1A, LRRK1, LRRK2, LYPD6, MACF1, MBD2, NFKB1, NLE1, NRARP, PIN1, PLEKHA4, POU5F1, PPM1A, PPM1B, PPM1N, PRDM15, PTK7, RBPJ, RECK, RNF146, RNF220, RSPO1, RSPO2, RSPO3, RSPO4, RUVBL1, SALL1, SCEL, SEMA5A, SMAD3, SMARCA4, SOX4, SPIN1, SRC, SULF1, SULF2, TBL1X, TBL1XR1, TERT, TGFB1, THRA, TLR2, TMEM198, TMEM9, TNFAIP3, TNKS, TNKS2, TRPM4, TTC21B, UBE2B, UBR5, USP34, USP47, USP8, VCP, VPS35, WLS, WNK1, WNK2, WNT1, WNT10A, WNT10B, WNT11, WNT16, WNT2, WNT2B, WNT3, WNT3A, WNT4, WNT5A, WNT5B, WNT6, WNT7A, WNT7B, WNT8A, WNT8B, WNT9A, WNT9B, XIAP, YAP1, ZBED3, ZEB2, ZRANB1
